Source: Rummagene, which extracts columns of genes from supplementary tables. Genes are given as human symbols even where the study used another organism, and not in the table's order.

Genes (164): ACTN3, ADD2, AGO3, AHDC1, AKAP13, AKR1B1, ANKRD2, AOC3, ARID4A, ATOX1, ATP1A2, ATP5MG, ATP5MK, ATP6V1G1, BOLA1, C4orf54, C6orf47, CALR, CALU, CAST, CAT, CD59, CDC40, CES2, CFL2, CHMP1B, CHP1, CHST5, CLIC4, COA6, COBLL1, COL1A1, COL1A2, COL2A1, COL3A1, COL4A1, COL5A1, COL5A2, COPZ1, COQ10A, COX20, CRYBB3, CSDC2, CTSB, CTSG, CTSL, CYB5A, DCAF8, DCPH1, DPT, DRG2, DYNLRB1, EEF1E1, EIF2S3, ENSA, ERP29, F9, FHL1, FHL3, FITM2, FKBP5, FOLR2, GIT2, GSTO1, GYG1, H1-4, H2BC1, H3-7, H4C1, HARS2, HDHD2, HEXB, HIGD1A, HIKESHI, HSPA4, HYPK, IFITM3, IPO7, ITGA3, ITIH5, KLHL41, LDHA, LDHB, LIPE, LIPJ, LMNA, LMNB2, LPCAT3, LUM, MANF, MAOA, MCEE, MICOS10, MIMS1, MPC1, MPI, MRC1, MT-ND6, MYDGF, MYG1, MYH1, MYH3, NAMPT, NDUFC1, NEDD4L, NPC2, NT5DC1, NUDT6, NUMA1, OGN, OLFML1, P4HB, PARN, PDE4DIP, PGAM5, PHKA2, PITPNA, PLCXD3, PLIN3, POTEE, POTEF, PPP1R3E, PPP2CA, PRELP, PSMD4, RBMXL1, RHAG, RIDA, RPLP2, RPS27A, RRAD, SCPEP1, SELENOW, SERPINA3, SERPINA5, SIAE, SLC2A1, SNRPD2, SOD1, SPHK2, SQOR, STARD3NL, STBD1, STK4, TACC1, TATDN1, TBCE, TGM2, TM7SF2, TMED9, TMEM109, TMEM205, TMEM263, TMT1B, TPD52, TSC22D1, TSR1, TXNDC5, UBE2V1, UBXN6, VDAC3, VTA1, WDR77, XIRP1
Column: 44161_2025_721_MOESM15_ESM.xlsx-Sheet2-Effect_size_comparison_for_DEPs

Paper: PMC12520988
